Gene lists read by software from the paper's tables and supplementary files (Rummagene). Names were converted to human gene symbols, whatever the organism studied; row order is not kept.

Genes (43): BRWD1, BRWD3, CACTIN, CASP8AP2, CBX6, CCDC71L, CDCA7L, DDX24, DHX40, E2F3, EEF2K, EIF1, FBXO38, FTH1, HLTF, L3MBTL2, MGA, MSANTD4, OBI1, PCGF6, PCLAF, PHIP, PHRF1, RAD18, RLIM, RNF169, RNF216, RNF220, SDE2, SLBP, STEEP1, TCEAL4, TERF1, THAP4, TOPORS, TRIM27, TRIP12, UBR3, UHRF1, UVSSA, ZBTB9, ZC3H3, ZNF770
Column: 41467_2021_25454_MOESM11_ESM.xlsx-SD8-Genes
Caption: We mapped at least one ubiquitination site on **8**  Supplementary Dataset 8

Paper: PMC8438043
